Paper: PMC12358297 (part 1 of 2)
Gene lists read by software from the paper's tables and supplementary files (Rummagene). Names were converted to human gene symbols, whatever the organism studied; row order is not kept.

Column: 41388_2025_3481_MOESM3_ESM.xlsx-S6_Transcription_factors-Unnamed_1
Genes (1617): ADNP, ADNP2, AEBP1, AEBP2, AHCTF1, AHDC1, AHR, AHRR, AIRE, AKAP8, AKAP8L, AKNA, ALX1, ALX3, ALX4, ANHX, ANKZF1, AR, ARGFX, ARHGAP35, ARID2, ARID3A, ARID3B, ARID3C, ARID5A, ARID5B, ARNT, ARNT2, ARX, ASCL1, ASCL2, ASCL3, ASCL4, ASCL5, ASH1L, ATF1, ATF2, ATF3, ATF4, ATF5, ATF6, ATF6B, ATF7, ATMIN, ATOH1, ATOH7, ATOH8, BACH1, BACH2, BARHL1, BARHL2, BARX1, BARX2, BATF, BATF2, BATF3, BAZ2A, BAZ2B, BBX, BCL11A, BCL11B, BCL6, BCL6B, BHLHA15, BHLHA9, BHLHE22, BHLHE23, BHLHE40, BHLHE41, BMAL1, BMAL2, BNC1, BNC2, BPTF, BRF2, BSX, CAMTA1, CAMTA2, CARF, CASZ1, CBLL2, CBX2, CC2D1A, CCDC17, CDC5L, CDX1, CDX2, CDX4, CEBPA, CEBPB, CEBPD, CEBPE, CEBPG, CEBPZ, CENPA, CENPB, CENPT, CGGBP1, CHAMP1, CHCHD3, CIC, CLOCK, CPEB1, CPXCR1, CREB1, CREB3, CREB3L1, CREB3L2, CREB3L3, CREB3L4, CREB5, CREBL2, CREBZF, CREM, CRX, CSRNP1, CSRNP2, CSRNP3, CTCF, CTCFL, CUX1, CUX2, CXXC1, CXXC4, CXXC5, DACH1, DACH2, DBP, DBX1, DBX2, DDIT3, DEAF1, DLX1, DLX2, DLX3, DLX4, DLX5, DLX6, DMBX1, DMRT1, DMRT2, DMRT3, DMRTA1, DMRTA2, DMRTB1, DMRTC2, DMTF1, DNMT1, DNTTIP1, DOT1L, DPF1, DPF3, DPRX, DR1, DRAP1, DRGX, DUX4, DUXA, DZIP1, E2F1, E2F2, E2F3, E2F4, E2F5, E2F6, E2F7, E2F8, E4F1, EBF1, EBF2, EBF3, EBF4, EEA1, EGR1, EGR2, EGR3, EGR4, EHF, ELF1, ELF2, ELF3, ELF4, ELF5, ELK1, ELK3, ELK4, EMX1, EMX2, EN1, EN2, EOMES, EPAS1, ERF, ERG, ESR1, ESR2, ESRRA, ESRRB, ESRRG, ESX1, ETS1, ETS2, ETV1, ETV2, ETV3, ETV3L, ETV4, ETV5, ETV6, ETV7, EVX1, EVX2, FAM170A, FBXL19, FERD3L, FEV, FEZF1, FEZF2, FIGLA, FIZ1, FLI1, FLYWCH1, FOS, FOSB, FOSL1, FOSL2, FOXA1, FOXA2, FOXA3, FOXB1, FOXB2, FOXC1, FOXC2, FOXD1, FOXD2, FOXD3, FOXD4, FOXD4L1, FOXD4L3, FOXD4L4, FOXD4L5, FOXD4L6, FOXE1, FOXE3, FOXF1, FOXF2, FOXG1, FOXH1, FOXI1, FOXI2, FOXI3, FOXJ1, FOXJ2, FOXJ3, FOXK1, FOXK2, FOXL1, FOXL2, FOXM1, FOXN1, FOXN2, FOXN3, FOXN4, FOXO1, FOXO3, FOXO4, FOXO6, FOXP1, FOXP2, FOXP3, FOXP4, FOXQ1, FOXR1, FOXR2, FOXS1, GABPA, GATA1, GATA2, GATA3, GATA4, GATA5, GATA6, GATAD2A, GATAD2B, GBX1, GBX2, GCM1, GCM2, GFI1, GFI1B, GLI1, GLI2, GLI3, GLI4, GLIS1, GLIS2, GLIS3, GLMP, GLYR1, GMEB1, GMEB2, GPBP1, GPBP1L1, GRHL1, GRHL2, GRHL3, GSC, GSC2, GSX1, GSX2, GTF2B, GTF2I, GTF2IRD1, GTF2IRD2, GTF2IRD2B, GTF3A, GZF1, HAND1, HAND2, HBP1, HDX, HELT, HES1, HES2, HES3, HES4, HES5, HES6, HES7, HESX1, HEY1, HEY2, HEYL, HHEX, HIC1, HIC2, HIF1A, HIF3A, HINFP, HIVEP1, HIVEP2, HIVEP3, HLF, HLX, HMBOX1, HMG20A, HMG20B, HMGA1, HMGA2, HMGN3, HMX1, HMX2, HMX3, HNF1A, HNF1B, HNF4A, HNF4G, HOMEZ, HOXA1, HOXA10, HOXA11, HOXA13, HOXA2, HOXA3, HOXA4, HOXA5, HOXA6, HOXA7, HOXA9, HOXB1, HOXB13, HOXB2, HOXB3, HOXB4, HOXB5, HOXB6, HOXB7, HOXB8, HOXB9, HOXC10, HOXC11, HOXC12, HOXC13, HOXC4, HOXC5, HOXC6, HOXC8, HOXC9, HOXD1, HOXD10, HOXD11, HOXD12, HOXD13, HOXD3, HOXD4, HOXD8, HOXD9, HSF1, HSF2, HSF4, HSF5, HSFX1, HSFX2, HSFY1, HSFY2, IKZF1, IKZF2, IKZF3, IKZF4, IKZF5, INSM1, INSM2, IRF1, IRF2, IRF3, IRF4, IRF5, IRF6, IRF7, IRF8, IRF9, IRX1, IRX2, IRX3, IRX4, IRX5, IRX6, ISL1, ISL2, ISX, JAZF1, JDP2, JRK, JRKL, JUN, JUNB, JUND, KAT7, KCMF1, KCNIP3, KDM2A, KDM2B, KDM5B, KIN, KLF1, KLF10, KLF11, KLF12, KLF13, KLF14, KLF15, KLF16, KLF17, KLF2, KLF3, KLF4, KLF5, KLF6, KLF7, KLF8, KLF9, KMT2A, L3MBTL1, L3MBTL3, L3MBTL4, LBX1, LBX2, LCOR, LCORL, LEF1, LEUTX, LHX1, LHX2, LHX3, LHX4, LHX5, LHX6, LHX8, LHX9, LIN28A, LIN28B, LIN54, LMX1A, LMX1B, LTF, LYL1, MAF, MAFA, MAFB, MAFF, MAFG, MAFK, MAX, MAZ, MBD1, MBD2, MBD3, MBD4, MBD6, MBNL2, MECOM, MECP2, MEF2A, MEF2B, MEF2C, MEF2D, MEIS1, MEIS2, MEIS3, MEOX1, MEOX2, MESP1, MESP2, MGA, MITF, MIXL1, MKX, MLX, MLXIP, MLXIPL, MNT, MNX1, MSANTD1, MSANTD3, MSANTD4, MSC, MSGN1, MSX1, MSX2, MTERF1, MTERF2, MTERF3, MTERF4, MTF1, MTF2, MXD1, MXD3, MXD4, MXI1, MYB, MYBL1, MYBL2, MYC, MYCL, MYCN, MYF5, MYF6, MYNN, MYOD1, MYOG, MYPOP, MYRF, MYRFL, MYSM1, MYT1, MYT1L, MZF1, NACC2, NAIF1, NANOG, NANOGNB, NANOGP8, NCOA1, NCOA2, NCOA3, NEUROD1, NEUROD2, NEUROD4, NEUROD6, NEUROG1, NEUROG2, NEUROG3, NFAT5, NFATC1, NFATC2, NFATC3, NFATC4, NFE2, NFE2L1, NFE2L2, NFE2L3, NFIA, NFIB, NFIC, NFIL3, NFIX, NFKB1, NFKB2, NFX1, NFXL1, NFYA, NFYB, NFYC, NHLH1, NHLH2, NKRF, NKX1-1, NKX1-2, NKX2-1, NKX2-2, NKX2-3, NKX2-4, NKX2-5, NKX2-6, NKX2-8, NKX3-1, NKX3-2, NKX6-1, NKX6-2, NKX6-3, NME1-NME2, NOBOX, NOTO, NPAS1, NPAS2, NPAS3, NPAS4, NR0B1, NR1D1, NR1D2, NR1H2, NR1H3, NR1H4, NR1I2, NR1I3, NR2C1, NR2C2, NR2E1, NR2E3, NR2F1, NR2F2, NR2F6, NR3C1, NR3C2, NR4A1, NR4A2, NR4A3, NR5A1, NR5A2, NR6A1, NRF1, NRL, OLIG1, OLIG2, OLIG3, ONECUT1, ONECUT2, ONECUT3, OSR1, OSR2, OTP, OTX1, OTX2, OVOL1, OVOL2, OVOL3, PA2G4, PATZ1, PAX1, PAX2, PAX3, PAX4, PAX5, PAX6, PAX7, PAX8, PAX9, PBX1, PBX2, PBX3, PBX4, PCGF2, PCGF6, PDX1, PEG3, PGR, PHF1, PHF19, PHF20, PHF21A, PHOX2A, PHOX2B, PIN1, PITX1, PITX2, PITX3, PKNOX1, PKNOX2, PLAG1, PLAGL1, PLAGL2, PLSCR1, POGK, POU1F1, POU2AF1, POU2F1, POU2F2, POU2F3, POU3F1, POU3F2, POU3F3, POU3F4, POU4F1, POU4F2, POU4F3, POU5F1, POU5F1B, POU5F2, POU6F1, POU6F2, PPARA, PPARD, PPARG, PRDM1, PRDM10, PRDM12, PRDM13, PRDM14, PRDM15, PRDM16, PRDM2, PRDM4, PRDM5, PRDM6, PRDM8, PRDM9, PREB, PRMT3, PROP1, PROX1, PROX2, PRR12, PRRX1, PRRX2, PTF1A, PURA, PURB, PURG, RAG1, RARA, RARB, RARG, RAX, RAX2, RBAK, RBCK1, RBPJ, RBPJL, RBSN, REL, RELA, RELB, REPIN1, REST, REXO4, RFX1, RFX2, RFX3, RFX4, RFX5, RFX6, RFX7, RFX8, RHOXF1, RHOXF2, RHOXF2B, RLF, RORA, RORB, RORC, RREB1, RUNX1, RUNX2, RUNX3, RXRA, RXRB, RXRG, SAFB, SAFB2, SALL1, SALL2, SALL3, SALL4, SATB1, SATB2, SCAND3, SCMH1, SCML4, SCRT1, SCRT2, SCX, SETBP1, SETDB1, SETDB2, SGSM2, SHOX, SHOX2, SIM1, SIM2, SIX1, SIX2, SIX3, SIX4, SIX5, SIX6, SKI, SKIL, SKOR1, SKOR2, SLC2A4RG, SMAD1, SMAD3, SMAD4, SMAD5, SMAD9, SMYD3, SNAI1, SNAI2, SNAI3, SNAPC2, SNAPC4, SNAPC5, SOHLH1, SOHLH2, SON, SOX1, SOX10, SOX11, SOX12, SOX13, SOX14, SOX15, SOX17, SOX18, SOX2, SOX21, SOX3, SOX30, SOX4, SOX5, SOX6, SOX7, SOX8, SOX9, SP1, SP100, SP110, SP140, SP140L, SP2, SP3, SP4, SP5, SP6, SP7, SP8, SP9, SPDEF, SPEN, SPI1, SPIB, SPIC, SPZ1, SRCAP, SREBF1, SREBF2, SRF, SRY, ST18, STAT1, STAT2, STAT3, STAT4, STAT5A, STAT5B, STAT6, TAL1, TAL2, TBP, TBPL1, TBPL2, TBR1, TBX1, TBX10, TBX15, TBX18, TBX19, TBX2, TBX20, TBX21, TBX22, TBX3, TBX4, TBX5, TBX6, TBXT, TCF12, TCF15, TCF20, TCF21, TCF23, TCF24, TCF3, TCF4, TCF7, TCF7L1, TCF7L2, TCFL5, TEAD1, TEAD2, TEAD3, TEAD4, TEF, TERB1, TERF1, TERF2, TET1, TET2, TET3, TFAP2A, TFAP2B, TFAP2C, TFAP2D, TFAP2E, TFAP4, TFCP2, TFCP2L1, TFDP1, TFDP2, TFDP3, TFE3, TFEB, TFEC, TGIF1, TGIF2, TGIF2LX, TGIF2LY, THAP1, THAP10, THAP11, THAP12, THAP2, THAP3, THAP4, THAP5, THAP6, THAP7, THAP8, THAP9, THRA, THRB, THYN1, TIGD1, TIGD2, TIGD3, TIGD4, TIGD5, TIGD6, TIGD7, TLX1, TLX2, TLX3, TMF1, TOPORS, TP53, TP63, TP73, TPRX1, TRAFD1, TRERF1, TRPS1, TSC22D1, TSHZ1, TSHZ2, TSHZ3, TTF1, TWIST1, TWIST2, UBP1, UNCX, USF1, USF2, USF3, VAX1, VAX2, VDR, VENTX, VEZF1, VSX1, VSX2, WIZ, WT1, XBP1, XPA, YBX1, YBX2, YBX3, YY1, YY2, ZBED1, ZBED11, ZBED2, ZBED3, ZBED4, ZBED5, ZBED6, ZBTB1, ZBTB10, ZBTB11, ZBTB12, ZBTB14, ZBTB16, ZBTB17, ZBTB18, ZBTB2, ZBTB20, ZBTB21, ZBTB22, ZBTB24, ZBTB25, ZBTB26, ZBTB3, ZBTB32, ZBTB33, ZBTB34, ZBTB35, ZBTB37, ZBTB38, ZBTB39, ZBTB4, ZBTB40, ZBTB41, ZBTB42, ZBTB43, ZBTB44, ZBTB45, ZBTB46, ZBTB47, ZBTB48, ZBTB49, ZBTB5, ZBTB6, ZBTB7A, ZBTB7B, ZBTB7C, ZBTB8A, ZBTB8B, ZBTB9, ZC3H8, ZEB1, ZEB2, ZFAT, ZFHX2, ZFHX3, ZFHX4, ZFP1, ZFP14, ZFP2, ZFP28, ZFP3, ZFP30, ZFP37, ZFP41, ZFP42, ZFP57, ZFP62, ZFP64, ZFP69, ZFP69B, ZFP82, ZFP90, ZFP91, ZFP92, ZFPM1, ZFPM2, ZFTA, ZFX, ZFY, ZGLP1, ZGPAT, ZHX1, ZHX2, ZHX3, ZIC1, ZIC2, ZIC3, ZIC4, ZIC5, ZIK1, ZIM2, ZIM3, ZKSCAN1, ZKSCAN2, ZKSCAN3, ZKSCAN4, ZKSCAN5, ZKSCAN7, ZKSCAN8, ZMAT1, ZMAT4, ZNF10, ZNF100, ZNF101, ZNF107, ZNF112, ZNF114, ZNF117, ZNF12, ZNF121, ZNF124, ZNF132, ZNF133, ZNF134, ZNF135, ZNF136, ZNF138, ZNF14, ZNF140, ZNF141, ZNF142, ZNF143, ZNF146, ZNF148, ZNF154, ZNF155, ZNF157, ZNF16, ZNF160, ZNF165, ZNF169, ZNF17, ZNF174, ZNF175, ZNF177, ZNF18, ZNF180, ZNF181, ZNF182, ZNF184, ZNF189, ZNF19, ZNF195, ZNF197, ZNF2, ZNF20, ZNF200, ZNF202, ZNF205, ZNF207, ZNF208, ZNF211, ZNF212, ZNF213, ZNF214, ZNF215, ZNF217, ZNF219, ZNF22, ZNF221, ZNF222, ZNF223, ZNF224, ZNF225, ZNF226, ZNF227, ZNF229, ZNF23, ZNF230, ZNF232, ZNF233, ZNF234, ZNF235, ZNF236, ZNF239, ZNF24, ZNF248, ZNF25, ZNF250, ZNF251, ZNF253, ZNF254, ZNF256, ZNF257, ZNF26, ZNF260, ZNF263, ZNF264, ZNF266, ZNF267, ZNF268, ZNF273, ZNF274, ZNF275, ZNF276, ZNF277, ZNF28, ZNF280A, ZNF280B, ZNF280C, ZNF280D, ZNF281, ZNF282, ZNF283, ZNF284, ZNF285, ZNF286A, ZNF287, ZNF292, ZNF296, ZNF3, ZNF30, ZNF300, ZNF302, ZNF304, ZNF311, ZNF316, ZNF317, ZNF318, ZNF319, ZNF32, ZNF320, ZNF322, ZNF324, ZNF324B, ZNF326, ZNF329, ZNF331, ZNF333, ZNF334, ZNF335, ZNF337, ZNF33A, ZNF33B, ZNF34, ZNF341, ZNF343, ZNF345, ZNF346, ZNF347, ZNF35, ZNF350, ZNF354A, ZNF354B, ZNF354C, ZNF358, ZNF362, ZNF365, ZNF366, ZNF367, ZNF37A, ZNF382, ZNF383, ZNF384, ZNF385A, ZNF385B, ZNF385C, ZNF385D, ZNF391, ZNF394, ZNF395, ZNF396, ZNF397, ZNF398, ZNF404, ZNF407, ZNF408, ZNF41, ZNF410, ZNF414, ZNF415, ZNF416, ZNF417, ZNF418, ZNF419, ZNF420, ZNF423, ZNF425, ZNF426, ZNF428, ZNF429, ZNF43, ZNF430, ZNF431, ZNF432, ZNF433, ZNF436, ZNF438, ZNF439, ZNF44, ZNF440, ZNF441, ZNF442, ZNF443, ZNF444, ZNF445, ZNF446, ZNF449, ZNF45, ZNF451, ZNF454, ZNF460, ZNF461, ZNF462, ZNF467, ZNF468, ZNF469, ZNF470, ZNF471, ZNF473, ZNF474, ZNF479, ZNF48, ZNF480, ZNF483, ZNF484, ZNF485, ZNF486, ZNF487, ZNF488, ZNF490, ZNF491, ZNF492, ZNF493, ZNF496, ZNF497, ZNF500, ZNF501, ZNF502, ZNF503, ZNF506, ZNF507, ZNF510, ZNF511, ZNF512, ZNF512B, ZNF513, ZNF514, ZNF516, ZNF517, ZNF518A, ZNF518B, ZNF519, ZNF521, ZNF524, ZNF525, ZNF526, ZNF527, ZNF528, ZNF529, ZNF530, ZNF532, ZNF534, ZNF536, ZNF540, ZNF541, ZNF543, ZNF544, ZNF546, ZNF547, ZNF548, ZNF549, ZNF550, ZNF551, ZNF552, ZNF554, ZNF555, ZNF556, ZNF557, ZNF558, ZNF559, ZNF560, ZNF561, ZNF562, ZNF563, ZNF564, ZNF565, ZNF566, ZNF567, ZNF568, ZNF569, ZNF57, ZNF570, ZNF571, ZNF572, ZNF573, ZNF574, ZNF575, ZNF576, ZNF577, ZNF578, ZNF579, ZNF580, ZNF581, ZNF582, ZNF583, ZNF584, ZNF585A, ZNF585B, ZNF586, ZNF587, ZNF587B, ZNF589, ZNF592, ZNF594, ZNF595, ZNF596, ZNF597, ZNF598, ZNF599, ZNF600, ZNF605, ZNF606, ZNF607, ZNF608, ZNF609, ZNF610, ZNF611, ZNF613, ZNF614, ZNF615, ZNF616, ZNF618, ZNF619, ZNF620, ZNF621, ZNF623, ZNF624, ZNF625, ZNF626, ZNF627, ZNF628, ZNF629, ZNF630, ZNF639, ZNF641, ZNF644, ZNF646, ZNF648, ZNF649, ZNF652, ZNF653, ZNF654, ZNF655, ZNF658, ZNF66, ZNF660, ZNF662, ZNF664, ZNF665, ZNF667, ZNF668, ZNF669, ZNF670, ZNF671, ZNF672, ZNF674, ZNF675, ZNF676, ZNF677, ZNF678, ZNF679, ZNF680, ZNF681, ZNF682, ZNF683, ZNF684, ZNF687, ZNF688, ZNF689, ZNF69, ZNF691, ZNF692, ZNF695, ZNF696, ZNF697, ZNF699, ZNF7, ZNF70, ZNF700, ZNF701, ZNF703, ZNF704, ZNF705A, ZNF705B, ZNF705D, ZNF705G, ZNF706, ZNF707, ZNF708, ZNF709, ZNF71, ZNF710, ZNF711, ZNF713, ZNF714, ZNF716, ZNF717, ZNF718, ZNF721, ZNF724, ZNF726, ZNF728, ZNF729, ZNF730, ZNF732, ZNF736, ZNF737, ZNF74, ZNF740, ZNF746, ZNF747, ZNF749, ZNF750, ZNF75A, ZNF75D, ZNF76, ZNF761, ZNF763, ZNF764, ZNF765, ZNF766, ZNF768, ZNF77, ZNF770, ZNF771, ZNF772, ZNF773, ZNF774, ZNF775, ZNF776, ZNF777, ZNF778, ZNF780A, ZNF780B, ZNF782, ZNF783, ZNF784, ZNF785, ZNF786, ZNF787, ZNF789, ZNF79, ZNF790, ZNF791, ZNF792, ZNF793, ZNF799, ZNF80, ZNF800, ZNF804A, ZNF804B, ZNF805, ZNF808, ZNF81, ZNF813, ZNF814, ZNF816, ZNF821, ZNF823, ZNF827, ZNF829, ZNF83, ZNF830, ZNF831, ZNF835, ZNF836, ZNF837, ZNF84, ZNF841, ZNF843, ZNF844, ZNF845, ZNF846, ZNF85, ZNF850, ZNF852, ZNF853, ZNF860, ZNF865, ZNF875, ZNF878, ZNF879, ZNF880, ZNF883, ZNF888, ZNF891, ZNF90, ZNF91, ZNF92, ZNF93, ZNF98, ZNF99, ZSCAN1, ZSCAN10, ZSCAN12, ZSCAN16, ZSCAN18, ZSCAN2, ZSCAN20, ZSCAN21, ZSCAN22, ZSCAN23, ZSCAN25, ZSCAN29, ZSCAN30, ZSCAN31, ZSCAN32, ZSCAN4, ZSCAN5A, ZSCAN5B, ZSCAN5C, ZSCAN9, ZUP1, ZXDA, ZXDB, ZXDC, ZZZ3

Column: 41388_2025_3481_MOESM3_ESM.xlsx-S7_Target_genes-Unnamed_1
Genes (616): ABAT, ABLIM2, ABTB3, ACTL6B, ACVR2A, ADA, ADAMTSL2, ADCY5, ADCYAP1, ADSS1, AGMO, AK7, AK9, ALCAM, AMACR, AMPH, ANKRD37, ANO4, ANO9, ANXA11, AP3B2, APLP2, APOBEC3B, APOD, ARFGEF3, ARHGAP24, ARHGEF38, ARHGEF7, ARL4A, ASCL1, ATG4D, ATG9B, ATP2A3, ATP4A, ATP6V0A4, ATP8B1, ATP9B, AVP, AZGP1, B3GNT5, B3GNT8, BAALC, BAIAP3, BAMBI, BARX1, BBS1, BCAM, BCAT2, BCHE, BCL2, BDKRB1, BEND5, BEST3, BIK, BIRC2, BMAL1, BMP8A, BMP8B, BRI3BP, BRSK2, BSN, BSX, BTBD17, C1QL3, C1orf210, C2CD4A, C2CD4B, C3orf52, C4BPA, CA5A, CA8, CACNA1A, CACNA1E, CADM1, CADPS, CADPS2, CALCA, CALCB, CALM1, CALML3, CAMK1D, CAMK2N2, CANT1, CASP7, CBLN1, CBLN2, CCNA1, CD46, CDC50B, CDH1, CDH9, CDK5R1, CDK5R2, CDKN2C, CEBPD, CEL, CELF3, CELF4, CEP112, CEP162, CEP192, CER1, CERS4, CFAP65, CHD7, CHGA, CHMP4C, CIB4, CISD3, CLDN3, CLDN5, CLDN7, CLIC6, CNDP2, CNKSR3, CNOT6L, CNTNAP2, COL22A1, COTL1, COX17, CPA2, CPD, CRIP2, CRY1, CRYBG2, CRYM, CSMD2, CTNNA2, CXCL14, CXCR4, CXXC4, CYB561, CYB5A, CYB5R1, CYP2J2, CYP51A1, DAPL1, DBH, DCLK1, DDC, DGKB, DLK1, DLL1, DLL3, DLL4, DLX5, DLX6, DMPK, DNAJC1, DNAJC6, DNALI1, DNASE1L2, DNER, DOK6, DPP6, DTNA, DTX1, DUSP26, DUSP8, ECM1, EFHD2, EFNA1, ELAVL2, ELAVL3, ELAVL4, ELF1, ELMO1, ENTPD2, ENTPD8, EPB41, EPCAM, EPOR, ERO1B, ERP44, ESPN, ETS2, EXTL3, F11R, FAAH, FAAH2, FABP6, FAM111A, FAM131A, FAM163B, FAM174A, FAM3B, FBLN7, FBXW7, FERMT1, FGD3, FGF14, FMN2, FOXA2, FOXB1, FOXC1, FOXG1, FOXJ1, FRMPD2, FUT1, FUT9, GABRB3, GAD2, GADD45G, GALNT3, GCA, GCH1, GCK, GDF15, GFI1, GHRH, GJB1, GNAO1, GNG2, GNG8, GOLGA7B, GOLT1A, GPC3, GPR152, GPR6, GRAMD2A, GRIK3, GRIN2C, GRIP1, GRM2, GRM8, GRP, GSDMA, GULP1, HABP2, HCN2, HCRT, HDAC5, HES1, HMG20B, HMSD, HOOK1, HPSE, HRH3, HS3ST1, HS3ST6, HTR3A, ICA1, ICAM2, ID2, IFT70A, IGFBP2, IGFBP5, IL17A, IL17C, ILDR1, INF2, INO80E, INPP4B, INPPL1, INSM1, ISL1, ITGB1, ITPR3, JAG2, JAKMIP2, JAM3, KCNA1, KCNC1, KCNF1, KCNG3, KCNH2, KCNH8, KCNK10, KCNK12, KCNK16, KCNK3, KCNK9, KCNMB2, KCNT2, KCTD16, KIF19, KIF24, KISS1R, KLC1, KLC3, KLHL14, KLHL41, KLK1, KLK12, KRT18, KRT8, KRTAP5-3, KSR2, LAMP3, LARGE2, LCA5, LCN15, LFNG, LGALS8, LIFR, LNPK, LONP1, LRBA, LRIF1, LRP11, LSR, LY6H, LYPD1, MAF, MAGEA1, MAP1LC3A, MAP6, MAP7, MAPK4, MAPK8IP1, MAPRE2, MBD1, MBNL3, MEAK7, MEP1B, MFSD2A, MGAT4C, MGST1, MGST2, MICAL2, MLPH, MOV10L1, MRAP2, MRPL34, MTMR7, MUC1, MUC20, MYCL, MYL5, MYO1D, MYO3A, MYO5B, MYT1, NALF1, NARF, NARS2, NAXE, NCALD, NDST4, NEBL, NELL1, NHERF2, NHS, NKAIN2, NKX2-1, NKX2-2, NMUR2, NNT, NOL4, NPC1L1, NPM2, NPNT, NPPA, NPTX1, NR0B1, NR0B2, NRSN1, NRTN, NRXN1, NRXN3, NTHL1, NUCB2, OCIAD2, OR51E2, OSBPL2, P4HB, P4HTM, PAH, PAK5, PCDH17, PCDH20, PCP4, PCSK2, PFKFB2, PGAP1, PGAP4, PGBD5, PGS1, PHACTR3, PHYHIPL, PIAS3, PID1, PIGQ, PIK3R1, PIPOX, PKIB, PLD5, PLEK2, PLEKHA2, PLEKHB1, PLEKHG5, PLLP, PLOD2, PLPP2, PLS1, PLXNB1, PON1, PPARGC1A, PPP1R14B, PPP2R2B, PRADC1, PRMT8, PROM1, PRRG2, PRSS22, PRTFDC1, PRUNE2, PTH2, PTH2R, PTPRH, PTPRN2, PTPRU, QPCT, QSOX2, RAB11FIP1, RAB17, RAB19, RAB3B, RAB40B, RABL2A, RAC1, RALYL, RANBP3, RASAL1, RASD1, RASSF6, RASSF7, RAX, RBPJ, RCAN1, RELCH, RET, RETNLB, RFX2, RGL3, RGS17, RGS4, RGS7, RHOBTB3, RIC3, RIMKLA, RNF148, RNF183, RNF186, RORA, RPH3AL, RPTOR, RSPH1, RTN1, RTN2, RUFY3, RUNDC3A, RUNX1T1, RXFP3, S100Z, SACK1H, SALL1, SCG2, SCG3, SCG5, SCGB1A1, SCGN, SCIN, SCN2A, SCN3A, SCNN1A, SEC11C, SEC14L1, SELENBP1, SELENOW, SERGEF, SERPINI1, SESTD1, SETBP1, SEZ6, SEZ6L, SFTPB, SHISA2, SHISA8, SHROOM3, SHTN1, SIGIRR, SIRT2, SIX6, SKAP1, SKAP2, SLC16A3, SLC25A19, SLC25A25, SLC26A9, SLC2A12, SLC35D3, SLC36A4, SLC39A14, SLC6A17, SLC6A3, SLC7A11, SLC7A14, SLC7A4, SLC8A3, SLITRK5, SMCO4, SMOC1, SMOC2, SMPD3, SMYD3, SNAP25, SNCAIP, SNX16, SOX1, SOX11, SOX13, SOX2, SOX21, SP8, SPAG1, SPAG4, SPINT2, SPMIP6, SPOPL, SPPL2B, SPPL3, SPTB, SPTSSA, SPX, SRPK3, SRRM4, ST14, ST18, ST8SIA3, ST8SIA5, STK32A, STK32C, STK36, STMN1, STMN2, STXBP5, STXBP6, SULT2B1, SVOP, SYDE2, SYNGR2, SYT1, SYT13, SYT14, SYT17, SYT4, SYT7, TAGLN3, TBC1D8, TEC, TEKT2, TFCP2L1, TFEB, TFF3, TGM3, THAP4, TMC4, TMEM125, TMEM150C, TMEM176A, TMEM178A, TMEM181, TMEM184A, TMEM198, TMEM205, TMEM255B, TMEM263, TMEM31, TMEM45B, TMEM61, TMEM80, TNFRSF11A, TNNT1, TOX, TOX3, TPD52L1, TPH1, TPPP3, TPRN, TRIM3, TRIM9, TSGA10, TSPAN1, TSPAN8, TSPEAR, TTC39A, TUSC3, UBE2S, UCN3, UNC13B, USP20, VGF, VLDLR, VPS4B, VWC2L, WDR45B, WFDC2, WNT11, WSB2, WSCD1, WWC1, ZACN, ZDHHC13, ZDHHC14, ZIC2, ZIC5, ZMAT4, ZMIZ2, ZNF236, ZNF24, ZNF322, ZNF488, ZNF516, ZNF706, ZP1

Column: 41388_2025_3481_MOESM3_ESM.xlsx-S7_Target_genes-Unnamed_2
Genes (439): AANAT, ABCA5, ADAM11, ADARB1, ADCY7, ADCYAP1, AIPL1, AK5, AKAP6, AKT3, ALDH4A1, ALK, ALOX5AP, AMOTL2, ANGPTL2, AP1S2, APBA2, ARHGAP36, ARHGAP42, ARHGEF4, ARPP21, ASAP3, ASB2, ASCL1, ASIC1, ASIC4, ASS1, ASTN2, ATOH8, ATP2B2, ATP2B3, ATP2B4, B3GAT1, B3GAT2, BAALC, BAIAP2, BARHL1, BCAN, BCAR1, BEND5, BHLHE22, BHMT, BIN1, BMPER, BRINP2, BTBD17, C14orf93, C1QL2, C1orf87, CA4, CABP7, CACNA2D2, CADM3, CADPS, CALN1, CBLN1, CCNJL, CD248, CD44, CD5, CDC42EP2, CDH5, CDK5R2, CDK6, CDKAL1, CECR2, CELF3, CELSR2, CEP128, CERKL, CFAP298, CHD7, CHN2, CHRNA1, CHRNA3, CHRNB4, CLASP1, CLDN14, CLVS1, CNMD, CNR1, CNTN1, CNTN2, COA7, COL27A1, COL9A2, CORO2B, COX4I2, CPA2, CPVL, CTNNA1, CTNND2, CYP1B1, CYP2W1, CYYR1, DAB2IP, DACH1, DBX1, DCC, DCT, DGKB, DISP3, DMRTA1, DOC2B, DPF3, DPP6, DRD2, DST, DUSP26, E2F7, EBF1, EBF3, EDA, EDN3, EFNB1, ELAVL2, ELAVL4, ELMOD1, ELN, EMILIN3, EML1, ENC1, EPHA8, EPHB2, EPHB6, ESRRG, ETV5, EVC, EVX1, EYA2, FBLN1, FBXL7, FBXO7, FEV, FHL1, FLRT2, FOXG1, FOXI3, FRMD4A, FRMD6, FSCN1, FSTL1, FYN, FZD7, GABRB2, GABRB3, GADD45A, GALNT17, GAP43, GAS7, GJD2, GLCE, GLI2, GLT1D1, GNAO1, GNB3, GNG2, GPR26, GPR88, GRIK4, GRM2, GRM4, GRM8, GSC, GSE1, GSG1, GUCA1A, HAPLN1, HECW2, HLF, HLX, HOMER2, HPCA, HS3ST5, HSPA2, HTR1A, HUNK, ID4, IFNAR2, IGDCC3, IGFBPL1, IGSF1, IGSF11, IGSF9, IMPG2, INSM1, INSM2, IRF8, ISL2, ITPRIP, JAKMIP2, JPH3, KCNAB3, KCNB1, KCNH5, KCNJ6, KCNK3, KCNN1, KCNQ2, KCTD7, KIAA1191, KIF12, KIRREL1, KIRREL2, KREMEN1, LAMA1, LGR6, LHX1, LMO1, LMO2, LOXL1, LRFN2, LRFN5, LYST, MAB21L1, MAP1B, MAP3K19, MAP3K7, MARCKS, MAST3, MCF2L, MDFI, MDGA1, MFAP4, MRPS9, MSI1, MYBPHL, MYOD1, MYT1, MYT1L, NCAN, NEFL, NEFM, NELL2, NEUROD1, NEUROD2, NEUROD4, NEUROD6, NFIA, NHLH1, NKD1, NNAT, NOS2, NOTCH1, NPS, NPTX2, NPY, NR5A2, NREP, NRSN1, NRXN1, NRXN2, NTMT1, NTN1, NTNG2, NTRK1, NUDT11, NUMBL, NXN, NXPH3, OLFM1, OLIG2, OPRK1, OTX2, P2RX1, PAK3, PAX6, PCARE, PCCB, PCDH8, PCOLCE2, PDE1C, PDE6H, PDE9A, PGAP1, PHOX2B, PHYHIPL, PKDCC, PKNOX2, PLAAT1, PLCD3, PLCH2, PLPP7, PLPPR1, PLPPR4, PNMA2, PODN, POU3F1, POU3F2, POU5F1B, PPEF1, PPFIA2, PPP1R17, PPP2R2B, PPP2R2C, PRDX1, PREX1, PRIMA1, PRKX, PRL, PROKR1, PSTPIP1, PTPN21, PTPRS, PTPRT, PTX3, RAI14, RASGEF1C, RASGRP1, RASL10A, RBFOX3, RBP7, RCOR2, RCVRN, RD3, REEP1, RFX7, RGMA, RGS10, RGS16, RGS20, RGS7, RHBDF2, RHBDL3, RIN1, RIOX2, RNF112, RPRM, RPS6KL1, RS1, RTN1, RTN4R, RUNDC3A, RUNX1T1, RXRG, SBSPON, SCG3, SCN3B, SEMA5B, SEMA6A, SEMA6D, SEPTIN4, SESN3, SEZ6, SEZ6L, SGCD, SH3GL2, SH3PXD2B, SHF, SHOX2, SIX3, SLA, SLC16A2, SLC16A9, SLC1A7, SLC24A2, SLC24A5, SLC2A5, SLC35F4, SLC38A5, SLC38A8, SLC39A11, SLC4A8, SLC5A10, SLC7A14, SLC8A3, SLCO4C1, SLN, SMPD3, SOX11, SOX9, SP5, SPNS3, SPON1, SPTBN4, SRRM4, SSTR2, ST3GAL6, ST6GALNAC2, ST6GALNAC5, ST8SIA1, ST8SIA2, STAC, STAC2, STMN2, STRA6, STXBP1, STXBP5L, SULF2, SYNDIG1, SYNPR, SYT1, SYT4, SYT6, TAFA5, TAL2, TCF15, TCF4, TECPR1, TFAP2C, TGFB3, THSD7B, TLCD3B, TLE4, TMCC2, TMEM132E, TMEM169, TMEM177, TNNC2, TP53I11, TRIL, TRPV4, TSHR, TSPAN18, TSPAN9, TSPOAP1, TTC7B, TTYH2, TULP1, UNCX, USP9X, VGLL4, WFIKKN2, WIPF3, WSCD1, YPEL1, ZBTB18, ZDHHC22, ZDHHC8, ZEB2, ZFPM2, ZHX2, ZIC5, ZMIZ1, ZNF217, ZNF385D, ZNF423, ZNF521, ZSCAN2

Column: 41388_2025_3481_MOESM3_ESM.xlsx-S8_CUT_Tag_assay_in_Lu134A-Unnamed_1
Genes (584): ABCG1, ABHD5, ABLIM2, ACAA1, ACOT7, ACTR6, ACVR2B, ADI1, ADSS1, AFG1L, AFTPH, AGO2, AHRR, AHSA1, ALCAM, ALG3, ALMS1, AMIGO2, AOAH, AOC1, AOPEP, APLN, APLP1, ARHGAP20, ARHGEF26, ARL2, ARMC3, ARNT2, ARV1, ASB1, ASRGL1, ASXL3, ATF4, ATG12, ATP4B, ATP5MC2, ATRAID, ATXN1, B3GAT2, B4GALNT4, BANF1, BANP, BCL2L11, BEND2, BEST1, BICD2, BORCS5, BSG, BTC, BTF3L4, C1orf216, C5orf22, CA11, CAAP1, CACNA1E, CADPS2, CALCA, CALHM2, CAPN7, CBR3, CCDC14, CCDC15, CCDC169, CCDC169-SOHLH2, CCDC30, CCDC57, CCNA1, CD101, CDC42EP4, CDC42SE1, CDK9, CDKN2A, CDKN2C, CDS1, CEACAM3, CEACAM6, CENATAC, CFAP61, CFD, CHCHD6, CHMP4C, CKAP2, CLDN9, CLSTN3, CMAS, CNTN4, CNTNAP2, COBLL1, COMMD7, CRACR2B, CREB5, CREBL2, CRNKL1, CROCC, CRYBG2, CRYL1, CSNK1A1, CSRNP1, CTC1, CTDSP1, CTDSPL, CTRC, CTTN, CXCL17, CYP11A1, CYP2U1, CYRIB, CYTH1, DAAM1, DALRD3, DCK, DCLK1, DCLK2, DCLRE1C, DDC, DEGS2, DGCR6L, DHRS3, DISC1, DLEC1, DLGAP4, DMPK, DMXL1, DNAH1, DNAH2, DNAJC17, DNAJC25, DNAJC25-GNG10, DNER, DOC2A, DROSHA, DSEL, DSP, DUSP23, DUSP6, DYNC2I1, ECE2, EEF1AKMT4, EEF1AKMT4-ECE2, EEF1E1, EFCAB10, EFCAB14, EIF1AD, ENKD1, EPB41, EPHB1, EPHX1, EPM2AIP1, EPS8, ERFE, ETS2, EVI5, EXOC3, EXOC5, EXOG, EXPH5, F7, FAM174A, FAM181A, FAM181B, FAM222B, FAM240C, FAM3A, FAM81B, FAM9C, FBLN7, FBP1, FBXL14, FBXL17, FGF20, FGFR1, FGFR3, FH, FIG4, FKBP1A, FLCN, FLII, FLOT2, FOXA1, FOXA2, FOXK2, FREM2, FRY, FSCN1, FUZ, FXYD6, FXYD6-FXYD2, FZD1, FZD3, G3BP2, GAB2, GABBR1, GALE, GAS2L3, GCHFR, GDF15, GEMIN4, GFI1, GFOD1, GFUS, GIT1, GMPPB, GNG4, GNS, GOLM1, GTF3C2, GUCY1A2, H1-1, H1-2, H1-3, H2AC12, H2AC13, H2AC14, H2AC16, H2AC17, H2AC20, H2AC21, H2AC4, H2AC8, H2BC10, H2BC13, H2BC14, H2BC17, H2BC21, H2BC6, H2BC8, H3C10, H3C11, H3C2, H4C11, H4C12, H4C13, H4C2, H4C3, H4C4, HAO1, HCK, HCN2, HCN4, HERPUD1, HES3, HES4, HEXD, HILPDA, HIRIP3, HOXD10, HRH3, HS3ST6, ICAM5, IGSF3, IL17C, IL34, ING3, INO80E, INPP4B, INTS3, ITPR2, JAG1, JMJD4, JUND, KAZALD1, KCNH2, KCNH8, KCNN4, KCNT1, KICS2, KIFC3, KIT, KLHDC2, KRT19, KRT8, KRTCAP2, KYAT1, LBHD1, LGALS8, LHFPL6, LIG4, LIMCH1, LPCAT1, LRATD2, LRFN4, LRRC49, LRRC75A, LRRC8A, LRRC8C, LSM7, LTBP3, LTC4S, MAB21L1, MACO1, MAF, MAFK, MAP1LC3B, MAP3K4, MCAT, MCHR1, ME3, MEI1, MEST, MFAP2, MGAM2, MGAT4B, MLLT11, MLLT3, MMP17, MON1B, MOV10L1, MPP1, MPPED1, MRO, MRPL12, MRPL36, MRPS34, MS4A14, MS4A7, MSH2, MSI2, MSMP, MSRA, MTERF1, MTMR1, MYC, MYCL, MYD88, MYH14, MYH9, MYLIP, MYNN, NALCN, NBEA, NCAPG2, NDUFS6, NECAB3, NEDD1, NELFA, NELFB, NEURL1B, NEUROG3, NFATC2, NFRKB, NHERF1, NIBAN1, NKX2-2, NKX2-6, NPHP4, NPTX1, NR4A1, NRF1, NRGN, NUAK2, NUDT22, NUF2, NXPH2, OPN4, OPTC, ORAI1, ORAI3, OS9, OTUB1, P4HTM, PADI2, PAGR1, PAX9, PAXBP1, PCBD1, PCGF5, PCP4, PCSK2, PCYOX1L, PDE8A, PDGFB, PEAK3, PEX5, PFAS, PFN1, PGM2, PHF2, PICK1, PIGS, PIM3, PIP5K1B, PISD, PKN1, PLEC, PLEKHA1, PLEKHG5, PLXNA2, PNPLA6, POLR2H, POU3F1, PPCS, PPIL2, PPP1R14D, PPP3CC, PPP6R1, PPRC1, PRDM2, PROX1, PRPF6, PRPH, PRPSAP1, PRRC2B, PRSS16, PSD3, PSMG4, PTPRG, PUM1, QKI, RAB11FIP3, RAB19, RAB3B, RAB40C, RAI14, RALBP1, RASAL1, RASGEF1B, RBM19, RBM3, RBM38, RBM6, RELA, RFX3, RGL3, RGS12, RHOT2, RHPN1, RMI2, RNF11, RNF121, RNF6, RPL27, RPL29, RPLP1, RPRD1A, RPS6KA3, RSPH1, SALL2, SARS1, SAXO5, SCG2, SCN9A, SCNN1A, SCRT1, SDF2L1, SELENOV, SEM1, SERPINH1, SERTAD4, SH3BP4, SH3PXD2A, SHISA2, SHISA7, SHTN1, SIPA1L2, SIRT4, SLC13A3, SLC16A3, SLC17A5, SLC1A3, SLC1A4, SLC25A13, SLC25A38, SLC25A47, SLC2A10, SLC2A4RG, SLC36A4, SLC39A9, SLC50A1, SLC5A6, SLC6A19, SLFN11, SLITRK2, SMC2, SNAI1, SNAP47, SNRPN, SNURF, SP5, SPANXN4, SPECC1, SPPL2B, SPR, SPRR2F, SPRY4, SPTB, SPX, SSBP3, ST18, STAC, STAT2, STK25, STK33, STMN2, STOML3, STUB1, STXBP2, SYN2, SYNM, SYT1, SZRD1, TASP1, TBC1D30, TCERG1L, TEAD1, TERT, TESC, TFAP2A, TFDP1, THAP10, THEM4, TIMM29, TJP2, TLE5, TMEM161B, TMEM176A, TMEM179, TMEM181, TMEM205, TMEM210, TMEM94, TNRC18, TP53I13, TPCN2, TRAM2, TRIL, TRIM25, TRIM27, TRIM39, TRIM46, TRMT61A, TRPT1, TSPAN13, TTBK1, TTC13, TTC39C, TTC6, TUBA4A, TUT7, UACA, UBE2G2, UBXN2B, UCK2, UNC45A, UQCC3, UQCC6, USP38, VAMP1, VANGL1, VARS1, VEGFB, VILL, VOPP1, VPS45, VXN, WBP4, WDR5, WDR87, WDSUB1, XKR5, XYLB, YARS2, YEATS4, YIPF2, ZBTB21, ZBTB7C, ZDHHC21, ZER1, ZFAND2A, ZFAND6, ZFAT, ZFHX2, ZFR, ZFYVE19, ZMAT3, ZMIZ1, ZMYND12, ZNF251, ZNF385A, ZNF467, ZNF488, ZNF613, ZNF620, ZNF835, ZSWIM6
